Paper: PMC7269128
Gene lists read by software from the paper's tables and supplementary files (Rummagene). Names were converted to human gene symbols, whatever the organism studied; row order is not kept.

Column: Table_1.XLSX-LAN-1_DESEQ2_p_0_005_minFC_1_3-Unnamed_0
Caption: non-essential amino acids. A full list of genes showing altered expression is given in **Supplementary Table 1**  Click here for additional data file
Genes (112): GPAM, FLCN, AFF4, CLU, DDIT3, GOLGA4, STARD4, FNIP2, FBN2, ASAH1, RGS4, KLHL24, H2AC16, H2AC11, SQLE, MYBL2, PTGFRN, KIAA0930, PIMREG, PLP1, DUSP3, PPM1H, FAT3, BRI3, SLC4A8, PSAP, ACAT2, SCG2, FN1, NNAT, H2BC11, GPIHBP1, GCHFR, QPRT, VCAN, GSTM3, AKR1C1, ZBTB38, DHCR24, STMN2, LONRF2, PMEL, DLK1, GNPDA1, HMGCS1, MIER1, MSMO1, SLC30A1, SHISA2, KLHDC8B, DNM3, PHOX2A, AMHR2, DPYSL5, ARMCX3, ARMCX1, FTL, HMOX1, ARHGAP36, AURKB, SACK1D, FDFT1, SHC1, SFRP1, AKR1C2, PIM3, FLRT3, AKR1C3, ALCAM, LRRD1, DSE, AHNAK, DIRAS2, FNIP1, SLC7A14, GFRA1, HOPX, RENBP, PRKG2, VEGFD, SH3BP5, IDI1, CADM1, H4C9, NPNT, INSIG1, CYB561, H2BC15, H2AX, UAP1L1, SLC31A1, H2AC4, HMGCR, SC5D, ALK, ALDOC, SQSTM1, GDE1, NCR3LG1, CD63, COL4A2, KLHDC8A, TEX15, RB1CC1, BHLHE40, TENM4, ACP5, ZNF850, COLEC11, IGSF1, NCAPD2, CDH11
